Paper: PMC10851780
Source: Rummagene, which extracts columns of genes from supplementary tables. Genes are given as human symbols even where the study used another organism, and not in the table's order.

Column: iovs-65-2-9.nxml-Table_4-Gene
Genes (17): CACNA1F, COL2A1, CRX, CRYAA, CRYBB1, CRYBB2, EPHA2, FBN1, FZD4, GJA8, HSF4, MIP, SNRNP200, TEK, TGFBI, TRPM1, WDR36

Column: iovs-65-2-9_s007.pdf-0-HGVS_gene
Genes (17): ADAMTSL4, BEST1, CACNA1F, CHM, COL11A1, FAM161A, FOXC1, HSF4, IMPG1, LRP5, OPN1LW, OPTN, RP1, RPGR, RS1, TEK, TTLL5

Column: iovs-65-2-9_s007.pdf-1-TRPM1
Genes (19): BEST1, CACNA1F, CFH, COL11A1, COL2A1, CRB1, CRYBB3, DCN, EPHA2, GPR143, MIP, MITF, OPA1, RP1, TOPORS, TSPAN12, USH2A, VCAN, WDR36
